Paper: PMC7689465
Source: Rummagene, which extracts columns of genes from supplementary tables. Genes are given as human symbols even where the study used another organism, and not in the table's order.

Column: 41467_2020_19742_MOESM18_ESM.xlsx-ST15_Candidate_gene_mapping-Unnamed_2
Caption: genes, FGF9 had the highest pLI score (0.91) and lowest oe ratio (Supplementary Data **15**)  Supplementary Data 15
Genes (25): ATP12A CRYAA DBX1 E2F8 FGF9 FRMD3 GNAQ HSF2BP HTATIP2 IDNK MICU2 MRGPRX2 NAV2 PSAT1 RASEF RRP1B SAP18 SGCG SIK1 SPATA31D1 TLE1 TLE4 TNFRSF19 U2AF1 ZDHHC13
